Paper: PMC11936866
Source: Rummagene, which extracts columns of genes from supplementary tables. Genes are given as human symbols even where the study used another organism, and not in the table's order.

Column: 12672_2025_Article_2087.nxml-Table_3-feature_gene
Genes (8): ARL1 CCL20 EXOSC3 LYG1 MAN2B2 MMP1 SNX7 SULT1E1
